Paper: PMC3766266 (part 55 of 105)
Gene lists read by software from the paper's tables and supplementary files (Rummagene). Names were converted to human gene symbols, whatever the organism studied; row order is not kept.

Column: 1476-4598-12-70-S6.xlsx-c2_all_v3_1_symbols_7ARACNE_FAe-Unnamed_121
Genes (849): AAAS, ABCA12, ABCC5, ABCE1, ABLIM1, ACAT2, ACKR5, ACP2, ACSBG1, ACSL1, ACSL6, ACTA2, ACTC1, ACVR1B, ADA, ADAMTSL4, ADGRL2, ADM, ADNP2, ADORA2B, ADTRP, AFF4, AIRIM, AKAP13, AKT3, ALAS2, ALDH5A1, ALG3, AMD1, ANAPC7, ANGPTL2, ANK3, ANXA3, AOX1, APOBEC2, APOC1, APOM, AQP3, ARFIP2, ARGLU1, ARHGAP36, ARHGAP5, ARHGAP6, ARHGEF12, ARHGEF18, ARHGEF7, ARHGEF9, ARID2, ARID3B, ARL4C, ARL6IP6, ARMC6, ARMC8, ASGR1, ASPSCR1, ATOSB, ATP5F1C, ATP6V0D1, ATP6V1F, ATP8A1, ATXN2, ATXN7L1, AUH, AVPR1B, B4GALT4, BACE2, BAMBI, BASP1, BAX, BCKDHB, BCL10, BDH1, BHLHA15, BLNK, BLVRB, BMP1, BMP7, BNIP2, BOP1, BST2, C1QB, C2orf69, CACNA1I, CACNA1S, CACNG3, CALM1, CALR, CAMSAP2, CAPG, CAPN2, CAPZB, CARD19, CASP8AP2, CAVIN1, CBL, CBX5, CCDC59, CCK, CCL2, CCNB2, CCT3, CCT8, CD163, CD200, CD24, CD247, CD248, CD2AP, CD44, CD46, CD69, CD9, CDC123, CDC23, CDC34, CDC42, CDC42EP3, CDC45, CDC6, CDC7, CDH1, CDK1, CDK17, CDKN1C, CDO1, CDS1, CEBPB, CENPQ, CENPW, CEP350, CFAP91, CFB, CHCHD3, CHCHD7, CHEK2, CHI3L2, CHML, CHRDL2, CHRNA7, CIAO1, CISH, CIT, CLCA2, CLCN4, CLDN1, CLEC4E, CLMP, CLN6, CLSTN3, CLU, CNIH1, CNRIP1, COL13A1, COL1A1, COL3A1, COL4A5, COL6A3, COL9A2, COLEC12, COQ7, COQ9, COX10, COX19, COX7B, CPNE8, CPT1A, CRAT, CRLF1, CRTC3, CSF1R, CSNK1D, CST7, CTNNA1, CUX1, CX3CR1, CXCL12, CXCL13, CXCL6, CXCR2, CYBA, CYP26B1, CYP27B1, CZIB, DAZAP1, DCAF1, DCK, DDB2, DDX21, DEGS1, DEK, DENND2D, DENND4A, DEPDC1, DHCR24, DHX29, DICER1, DKK3, DOHH, DOK6, DOP1B, DPF1, DPF2, DPM1, DPP4, DSC3, DTYMK, DUSP6, DUT, DYNC1LI2, DZIP3, E2F1, ECM2, ECPAS, ECT2, EDA, EED, EEF1A2, EGLN3, EHF, EHHADH, EIF1, EIF3G, EIF4A3, EIF4B, EIF4E2, ELF4, ELMO1, ELN, ELOVL6, EML2, EMP1, EMP3, ENG, ENO1, ENO2, ENSA, EPB41L3, EPHA2, EPS15, ERCC2, ERCC6L, ERG, ESAM, ETFB, ETHE1, ETS2, EVL, EXO1, FABP4, FAM162A, FAM167A, FANCF, FANCI, FAP, FAT2, FBLN1, FBXO2, FCHO1, FCN1, FGF13, FGF5, FGFR3, FGFR4, FGGY, FGL1, FLRT2, FNDC3B, FOSL1, FOXD4, FRMPD4, FRY, FSTL1, FTO, FUCA1, FUCA2, FXYD3, FXYD6, G6PC2, GABARAPL1, GABRD, GALE, GALNT12, GALR2, GCKR, GDAP1, GGH, GGT1, GH1, GHRL, GJA1, GLDC, GLP2R, GLUL, GMPR, GNAI3, GNAS, GNG13, GNG4, GOLPH3, GON4L, GPC3, GPR137B, GPR160, GPRASP1, GREM1, GRIN2A, GRIP2, GSDMA, GSE1, GSTO2, GTF3C4, GTSE1, GYPC, H2AC4, H2BC11, H2BC12, H2BC17, H3C2, H3C8, H4C13, HBA1, HBZ, HCRT, HDC, HDLBP, HEATR1, HEG1, HELZ2, HERC5, HERPUD1, HEY1, HGD, HIBCH, HIF1A, HIP1R, HIRA, HK2, HK3, HLA-DRA, HMGB3, HNF4A, HNMT, HOXA9, HOXB3, HOXB7, HP1BP3, HPGDS, HPS1, HPSE, HSPA1A, HSPB8, HSPH1, ICAM1, ICMT, ID2, IDE, IFI16, IFI44, IFIT2, IFNG, IFRD1, IFTAP, IGF1, IGFBP2, IGSF3, IL11, IL11RA, IL12RB2, IL13, IL17RB, IL20RA, IL21R, IL4R, IL6R, INF2, INHBA, INSIG2, INSR, INSYN2B, INTS6, IPO5, IQGAP1, IRAG2, IRF1, IRF4, IRF6, IRX3, ISOC1, ITGB1BP1, ITGB5, KAT2A, KAT6B, KCNA2, KCNH4, KCTD11, KHSRP, KIF14, KIF20B, KIF22, KIF4A, KLF10, KLF6, KLF9, KLHDC10, KLHDC8A, KLHL2, KLHL20, KLK13, KLK6, KPNB1, KRT6A, KRT7, KRT8, LACC1, LARP4B, LARP6, LBH, LBP, LDAF1, LDHA, LENG8, LGALS1, LHFPL2, LIF, LILRA2, LIMCH1, LITAF, LMNB1, LONP2, LPP, LRP5, LRP8, LRRC14, LRRC59, LRRK1, LSAMP, LUC7L2, MACIR, MAD2L1, MAOB, MAP1A, MAP1B, MAP1LC3B, MAP2K1, MAP4, MAPKAPK3, MARCHF3, MATK, MCF2L, MCM5, MCM6, MCM7, MED11, MEGF8, MGAT1, MICALL2, MIMS2, MITF, MLXIP, MMP14, MMP9, MND1, MOSPD1, MPG, MRC1, MRGPRE, MROH2A, MRPL20, MRPL33, MRPS18A, MRPS33, MT-CO2, MT2A, MYL2, MYO1B, MYO1E, NAGA, NAV2, NBAS, NBEAL2, NCK2, NCLN, NDUFA3, NDUFB1, NDUFS3, NDUFV1, NDUFV2, NEDD8, NEO1, NETO2, NFIA, NFIB, NID1, NLN, NLRP2, NMI, NMNAT1, NMT2, NNT, NOL3, NOTCH4, NOX1, NQO2, NR2F2, NRP1, NSUN6, NTNG1, NUBP2, NUP107, NUP58, NYAP1, OGFOD2, OLA1, OR11A1, OR2A14, OR2Y1, OR8D2, ORC4, ORM1, OSGIN1, OTUD3, P4HA1, PAICS, PALLD, PARP14, PARP8, PAX5, PAX8, PBK, PCDH12, PCDHB12, PCYT1A, PDGFA, PDGFC, PDGFRB, PDK1, PDLIM4, PDS5B, PDXDC1, PDZK1, PFKFB3, PFKP, PGK2, PGRMC1, PHF1, PHLPP1, PIF1, PIGV, PIK3CG, PIK3R3, PINK1, PIR, PLA2G7, PLAGL2, PLCB4, PLCD1, PLD3, PLEKHA3, PLP1, PLPP3, PMCH, PNPO, POLB, POLD4, POLG, POLR1A, POP4, PPP1R13L, PPT2, PRDX4, PRKACB, PRKCA, PRKCB, PRLH, PROC, PRPF3, PRPF40A, PRR15, PRRC2C, PSMA1, PSMA2, PSMA3, PSMA6, PSMB5, PSMB6, PSMB9, PSMD10, PSMD8, PSMG1, PSTPIP2, PTBP3, PTCH1, PTN, PTPN20, PTPN9, PTTG1IP, PXMP2, PXN, QDPR, R3HDM1, RAB13, RAB17, RAB18, RAB27A, RAB3C, RAC2, RACGAP1, RAD1, RAD18, RAD21, RAMP1, RAMP2, RANBP1, RANBP6, RAP1GAP2, RASA1, RASA4, RBBP4, RBM3, RBP1, RCAN1, RCAN2, RCHY1, RCSD1, REL, REXO2, RFC2, RFC4, RFPL3, RGL1, RGS1, RGSL1, RHOBTB3, RHOG, RNF167, RNF6, RNF7, RORC, ROS1, RP2, RPL13A, RPL18, RPL6, RPLP2, RPP40, RPS19, RPS21, RRAGC, RRAS2, RRP1B, RRP8, RSF1, RUNDC3B, RXRB, S100A13, S100A7, SAMD5, SAMD9, SCAMP5, SDC3, SEC61A1, SEC62, SELENOP, SEMA4G, SEPHS2, SEPTIN6, SERPINB5, SERPINB6, SERPINE1, SERPINF2, SESN2, SET, SF3A1, SF3B6, SH3BGRL2, SH3BP4, SHE, SHISA5, SHPK, SHTN1, SIAH2, SIRT6, SKAP2, SLC16A1, SLC1A4, SLC25A12, SLC25A36, SLC25A40, SLC30A6, SLC32A1, SLC37A3, SLC39A6, SLC44A5, SLC4A4, SLC6A2, SLC9A3, SLIT3, SMAP1, SMARCA2, SMARCC1, SMARCD2, SMARCD3, SMC1A, SMC4, SMPD3, SNAI1, SNCAIP, SNRPA1, SNX16, SNX2, SNX9, SON, SOX6, SPARC, SPAST, SPATA33, SPCS2, SPINK1, SPINK2, SPRY2, SPRY4, SPTAN1, SRC, SRD5A1, SRRM2, ST14, ST3GAL5, ST6GALNAC4, ST6GALNAC5, STAG2, STAT3, STK39, STMN1, STMN3, STOX2, STX16, STX3, SULT1C2, SUPT5H, SUPT6H, SVIL, SYAP1, SYNE4, SYNGR1, SYNPO, TACC2, TACR1, TAF1B, TAF4, TBL2, TCEA1, TEDC2, TENM4, TFAM, TGDS, TGFB1I1, TGIF1, TGM2, TGM3, TH, THBS4, THEMIS, THOP1, THRA, THUMPD1, TICAM1, TIMM13, TIMM22, TIMP3, TJP1, TK1, TLE2, TLE4, TLL1, TLL2, TMEM176B, TMEM40, TMEM45A, TMEM67, TMEM8B, TMSB15A, TMT1A, TNFRSF21, TNNI2, TNPO1, TNXB, TOB2, TOMM20, TOMM40, TOP1MT, TP53, TPGS2, TPST1, TRAF2, TRIM31, TRIM34, TRIM36, TRMT10B, TRMT6, TSC1, TSPAN5, TSSC4, TTC39B, TTF1, TTLL3, TTLL9, TUBA1C, TUBB6, TULP3, TXNDC17, TXNL4A, TYR, UBAC1, UBE2D1, UBE2U, UBE3A, UBFD1, UBL3, UBN1, UCK2, UCP2, UGGT1, UQCRC1, USP44, USP9X, USPL1, VDR, VEGFA, VGLL4, VRK1, VXN, WDR73, WIPF1, WNT3A, WNT4, WNT8A, XYLB, YWHAZ, ZDHHC11, ZDHHC17, ZEB2, ZNF195, ZNF250, ZNF317, ZNF35, ZNF410, ZNF608, ZNF623, ZSWIM1

Column: 1476-4598-12-70-S6.xlsx-c2_all_v3_1_symbols_7ARACNE_FAe-Unnamed_122
Genes (839): AASS, ABCA12, ACAA1, ACBD3, ACER3, ACO2, ACSL1, ACSL3, ACSS1, ACTN4, ACVR1, ACYP1, ADAMTS16, ADAMTS3, ADCY5, ADCY6, ADCY7, ADGRG3, ADK, ADNP, ADORA1, ADRA2A, ADSS2, AGFG1, AGK, AGPAT5, AIDA, AIG1, AKAP9, AKR1C3, ALDH1A3, ALDH1B1, ALOX5, AMER2, ANAPC11, ANG, ANK3, ANKFY1, ANKRD18A, ANKRD29, ANKRD39, AP2A2, APBB1IP, APLP2, APOB, APOE, APP, AQP8, ARAF, ARAP2, ARG2, ARHGAP11A, ARHGAP26, ARHGAP4, ARHGEF5, ARHGEF7, ARID5A, ARID5B, ARL16, ARL4D, ASB13, ASNS, ASRGL1, ASS1, ATAD3A, ATG10, ATP5MC1, ATP5MC3, ATP6V0A1, ATP6V0A2, ATP6V0B, ATP8A1, ATRX, ATXN1, AURKA, AUTS2, AZI2, BABAM1, BAG4, BAG5, BCAR1, BCL2A1, BCO2, BEX1, BEX2, BICDL2, BIRC3, BLM, BLTP1, BMAL1, BMP2, BSG, BTBD3, BTRC, C1GALT1, C1QC, C1QTNF1, C1orf159, C5, C9orf40, CA1, CAB39, CABLES1, CACNB3, CACNG5, CACNG7, CALCOCO1, CALM1, CALML4, CAPN3, CARD9, CASC3, CASP1, CASP3, CASS4, CAVIN1, CBLB, CBR1, CC2D2A, CCDC102A, CCDC28B, CCDC85B, CCL18, CCL28, CCN2, CCN5, CCNB2, CCRL2, CCT4, CD302, CD4, CD53, CD9, CDC20, CDC25C, CDC42EP1, CDC42EP3, CDH1, CDH17, CDIP1, CDK1, CDK6, CDKN1A, CDYL, CEACAM3, CELSR3, CENPP, CEP55, CFAP184, CFH, CHAF1A, CHD8, CHI3L1, CHMP2A, CHN1, CHRNB1, CHST5, CIRBP, CISD1, CKS2, CLDN10, CLDN7, CLEC16A, CLIP1, CLP1, CLRN1, CLSTN2, CLU, CNN2, CNOT2, CNOT8, COCH, COL3A1, COL5A2, COL6A1, COX7B2, CP, CPE, CPED1, CRACR2B, CREG1, CSAD, CSF3, CSNK1E, CST7, CSTA, CSTB, CSTPP1, CTAGE9, CTBS, CTDSPL, CTLA4, CTPS2, CTSF, CTSW, CUL3, CXCL1, CXCL12, CXCL6, CYB5A, CYBB, CYGB, CYP1A2, CYP1B1, DBF4, DCLK1, DCTN6, DDIT3, DDOST, DDX39A, DENND5A, DHCR24, DIAPH3, DIPK1A, DLGAP5, DMC1, DMTF1, DNAJA1, DNAJB11, DNAJC18, DNAJC2, DNAJC7, DOK1, DOP1A, DPAGT1, DPT, DRC5, DSC2, DSCAML1, E2F1, ECHDC2, EDNRB, EEF1D, EGR1, EIF2A, EIF2S2, EIF4B, ELOVL6, EMILIN2, EMP1, EMP2, ENKD1, ENO1, ENTPD5, EPB41L1, EPHA3, EPHA4, EPHA7, EPOP, ERBB2, ERCC6L, ETV4, EXOSC10, FABP5, FAM169A, FAM43A, FASTKD2, FBXO33, FBXO9, FDPS, FGF4, FGFBP1, FGFR1, FHL2, FKBP1B, FLT3, FMN1, FMO1, FNDC3B, FOS, FOXA1, FOXG1, FOXM1, FPGT, FRMD6, FRYL, FST, FUT4, FUT8, FXYD3, FZD4, G0S2, GALK2, GALNT2, GALNT6, GANAB, GAS6, GATA6, GCAT, GCH1, GCLM, GDI1, GGCT, GLB1, GLRX, GNA13, GNAI1, GNAQ, GNG13, GNG2, GNG5, GNG8, GOSR2, GPAM, GPAT4, GPM6B, GPT, GRAMD1C, GRB2, GRID2, GRIN3B, GSN, GSX2, GTF2I, GTF3C3, GUCA1A, GUCA2A, GULP1, GUSB, H2AC18, H2AC6, H2BC5, H3C12, H4C8, HASPIN, HBD, HCRTR1, HDGF, HEBP2, HEXB, HGS, HINT1, HIPK2, HLA-DQB1, HLA-G, HMGB3, HNF4G, HNMT, HNRNPA2B1, HNRNPR, HNRNPU, HOOK1, HOXB5, HP1BP3, HPS1, HPX, HRK, HSD11B1, HSD17B6, HSP90AB1, HSPA1L, HSPG2, ICAM3, ID4, IDO1, IFI6, IFITM1, IFT54, IGF2BP2, IGFBP3, IGFBPL1, IGSF6, IL18RAP, IL1RAP, IL2, IL34, IL7R, ILF2, IMMT, IMPA1, IMPACT, INPP4B, INPPL1, IPCEF1, IPMK, IPO5, IRF2, IRS4, ITGB1, ITGB3BP, ITGBL1, ITK, ITM2B, ITPK1, ITSN2, JAK2, JAM3, JCAD, JMJD1C, KAT7, KCNA3, KCNAB1, KCNF1, KCNS2, KCTD14, KCTD2, KDELR2, KIAA0319L, KIAA2013, KIF2B, KIF5B, KIF5C, KIF9, KL, KLF6, KPNA2, KRT6A, KRT6B, KRT7, KRT85, LACC1, LARP1, LGALS3, LGALS8, LGR5, LHX9, LIF, LIMK2, LPL, LSS, LY6E, LY9, MAB21L1, MACROD1, MAF, MAFB, MAFF, MAK16, MAL, MAML1, MAN2A2, MANEAL, MAP2K2, MAP7, MAPK1, MAPK3, MARCKS, MARCKSL1, MASP2, MAST4, MBLAC2, MCCC1, MCL1, MCM10, MCM4, MCM5, MCM7, MCM8, MCTP2, MED15, MED17, MEF2A, METTL13, METTL26, MFAP2, MGA, MGST2, MID1, MIF, MKNK2, MLLT10, MMRN2, MORC4, MRC2, MRE11, MRM2, MRPL12, MRPL13, MRPL18, MSH2, MSX2, MTX1, MUC4, MUTYH, MXRA5, MYB, MYBL1, MYL11, MYO7A, NAGLU, NAP1L1, NATD1, NCDN, NCOA7, NCR3, NDP, NDRG1, NDUFA7, NDUFAB1, NDUFB6, NDUFB7, NDUFB8, NES, NFAT5, NFATC2IP, NFE2L1, NIBAN2, NINJ2, NKX2-3, NME3, NMRK1, NOX4, NPTX1, NRAS, NUCB1, NUDT21, NUMA1, NUP155, NUSAP1, NUTF2, ODC1, OGN, OLFM1, OPRD1, OR10H3, OR1L8, OR4C16, OR6B1, OSBPL1A, P2RY14, PABPN1, PAFAH1B3, PAK1IP1, PAX5, PBX1, PCDH9, PCDHB9, PCLO, PCMTD1, PCP4, PDCD10, PDCD4, PDE3B, PDE4B, PDE4DIP, PDGFB, PDK4, PDLIM1, PDLIM5, PDSS1, PEG10, PEG3, PENK, PER1, PFDN4, PFKFB4, PGGT1B, PHKA1, PHKG1, PHLDA1, PHLDA2, PHOX2A, PI4KA, PIGA, PIK3CB, PIK3CD, PILRB, PIM1, PIP4K2B, PITPNB, PKMYT1, PKN2, PLAC8, PLAC9, PLCD3, PLCG1, PLEC, PLLP, PLPP1, PLSCR1, PLTP, PLXDC1, PMEPA1, PMP22, PNN, PNO1, PNP, PODN, POLB, POLR3B, POU2F2, POU4F2, PPP1R14C, PPP1R1A, PPP3CB, PRAG1, PRIM1, PRKAB1, PRKACG, PRKAR2B, PRKCB, PRKD3, PRLR, PRMT1, PRR15L, PRRG4, PSMA6, PSMA7, PSMB2, PSMB6, PSMB7, PSMC3IP, PSMD11, PSMD7, PSMD9, PTBP1, PTCRA, PTGS1, PTGS2, PTPRB, PTPRD, PURB, PYCR1, PYGB, RAB11FIP2, RAB20, RAB22A, RAB4B, RABGEF1, RACGAP1, RANBP2, RAP1A, RAPGEF4, RASA4, RASSF1, RAX, RBM47, RBMXL1, RBP1, RBP3, RCAN1, RDX, RFC3, RFC4, RFX3, RGS1, RHOG, RHOH, RITA1, RMI2, RNASE4, RNF138, RNFT2, RPL10A, RPL9, RPLP0, RPLP1, RPS20, RPS23, RPS27A, RPS6KA3, RRAGC, RRN3, RUNX3, S100A4, SACM1L, SDCBP, SEC11A, SEC24B, SEL1L3, SELENOK, SEMA3D, SEPTIN5, SEZ6L2, SFI1, SFN, SFRP1, SGK1, SGSM3, SH3BGRL, SH3BP1, SH3BP2, SHC4, SHISA2, SIM2, SIPA1L2, SLA, SLC12A7, SLC14A1, SLC16A1, SLC25A5, SLC2A2, SLC38A2, SLC38A7, SLC44A1, SLC4A11, SLC4A5, SLC5A6, SLC7A8, SLMAP, SLX4, SMARCE1, SMC3, SMIM2, SMPD4, SMTN, SNAPC2, SNCA, SNN, SNRNP200, SNRNP40, SNRPB, SNX10, SOCS3, SPA17, SPAG1, SPATA33, SPI1, SPIRE2, SPPL3, SPRR4, SPTLC1, SQSTM1, SRC, SRD5A1, SREBF1, SRGN, SRRT, SRSF4, SST, ST3GAL5, ST6GALNAC4, STEAP1, STK33, STK39, STRAP, STRN4, STXBP3, SUB1, SULT1B1, SULT2B1, SUMO1, SYNE2, SYTL3, SYTL5, SYVN1, TAB2, TAF1, TAF13, TAF7, TARBP2, TBC1D31, TCOF1, TESK1, TFAP2C, TFRC, TGFB1, THADA, TIMM10, TIMP3, TIPARP, TLCD4, TM2D3, TM4SF1, TMEM107, TMEM119, TMEM131L, TMEM132A, TMEM14A, TMEM158, TMEM256, TMEM37, TMPO, TNC, TNFAIP2, TNFRSF10A, TNFRSF17, TNFRSF18, TNFRSF4, TNFRSF8, TNFSF11, TNNC1, TOPBP1, TOR4A, TP53BP2, TPSAB1, TPX2, TRAF2, TRAF6, TRIM23, TRIM24, TRIM39, TRIM47, TRPM7, TSC2, TSC22D1, TSN, TSPAN5, TSPYL5, TTBK2, TTN, TUBB2B, TXN, UBE2N, UBE2QL1, UBQLN2, UGCG, UGDH, UPF1, USF1, USP1, USP36, USPL1, UTP18, UTP20, VAMP3, VASN, VCAM1, VDR, VRK3, WDR33, WDR83, WDR90, WDR91, WFDC1, WFDC2, WIPF1, WNT5A, WNT5B, WNT8B, WT1, XPO7, YBX3, YIPF1, YWHAZ, ZBTB20, ZBTB7A, ZC3H13, ZFHX3, ZFP36L2, ZGPAT, ZNF133, ZNF182, ZNF202, ZNF286A, ZNF35, ZNF365, ZNF583, ZNHIT6

Column: 1476-4598-12-70-S6.xlsx-c2_all_v3_1_symbols_7ARACNE_FAe-Unnamed_123
Genes (848): AARS1, ABCA3, ABCC1, ABHD5, ABLIM1, ABTB2, ACKR3, ACSL1, ACTA2, ADAM8, ADAMTS5, ADAMTSL1, ADD3, ADGRB2, ADGRE1, ADIPOQ, ADIPOR2, ADRB1, AGL, AGO4, AGPS, AGRN, AIF1L, AJUBA, AK1, AK2, AKAP6, AKR1B10, ALDH2, ALDH3A2, ALDH4A1, ALDOA, ALG10B, ALKAL2, AMD1, AMER2, ANGPTL2, ANKRA2, ANOS1, ANP32A, ANP32E, AOX1, AP2S1, APAF1, APBB1IP, APOA2, APOM, APOO, APRT, ARCN1, ARF4, ARHGAP20, ARHGEF11, ARHGEF2, ARHGEF37, ARID5A, ARID5B, ARL2BP, ARL8B, ARMC5, ARMH3, ARPC5L, ARRB1, ARSB, ASB1, ASF1A, ASF1B, ATG9B, ATL3, ATM, ATP11B, ATP13A3, ATP1B1, ATP23, ATP2A2, ATP6V0C, ATXN7, AURKA, AVIL, AVP, AZIN1, BACE2, BATF, BAZ1A, BCAP31, BCAT2, BCL2A1, BCL3, BCL6, BICRAL, BIK, BLVRA, BNIP3, BORA, BRINP3, BSG, BST1, BTG1, BUD31, C11orf58, C1QTNF3, C1orf54, C20orf96, C3AR1, C3orf38, C5orf24, C6, CABLES1, CACNA2D1, CACNA2D3, CALM2, CANX, CAPG, CAPNS1, CARD10, CARHSP1, CARS1, CASP3, CAST, CBL, CBLN2, CBR4, CCDC80, CCDC85B, CCNB1IP1, CCNB2, CCNE1, CCNT1, CCPG1, CCR10, CCR8, CCRL2, CD180, CD19, CD244, CD27, CD44, CD8B, CD93, CDC123, CDC25A, CDC25B, CDC37L1, CDC6, CDH11, CDH16, CDH6, CDK1, CDK7, CDKN3, CDX2, CEBPG, CELA1, CELSR3, CEMIP2, CENPA, CENPK, CEP250, CEP68, CERS2, CERT1, CFAP298, CFH, CFHR1, CHCHD2, CHI3L1, CHMP7, CHPF2, CHRNB2, CIP2A, CKAP5, CLDN4, CLEC4D, CLEC4M, CLGN, CLMN, CLN5, CLSTN2, CMAS, CMKLR2, CNBD1, CNOT2, CNTN1, COBL, COL12A1, COL18A1, COL4A2, COL5A1, COMMD6, CPXM1, CRNKL1, CRYM, CRYZL1, CTAGE1, CTDNEP1, CTSB, CUL1, CXCL5, CXCR5, CYP24A1, CYSTM1, DAB2, DAZL, DBF4, DDAH1, DECR1, DEMA1, DENND3, DGKH, DHCR24, DHX8, DKC1, DNAAF2, DNAAF4, DNAH14, DNAJC11, DNTT, DOHH, DOK5, DPYSL2, DSTN, DTNBP1, DUS4L, DUSP5, DYNLT3, DYRK2, EBP, EDN3, EEIG1, EFHB, EGFR, EID1, EIF2S1, EIF6, ELANE, ELL2, EMC9, EMP2, ENPP1, ENPP2, EPB41, EPHB3, ERBB3, ERLIN2, ETV1, EVA1B, EVI5, F12, F8, FAM110A, FAM111A, FAM114A1, FAM133A, FAM135B, FAM20A, FAM20C, FARSA, FAXC, FCAR, FCGR2A, FCMR, FCN1, FEN1, FES, FGF18, FGFR2, FJX1, FKBP14, FKBP5, FOS, FOXA3, FOXE1, FXR1, GAB1, GABARAP, GAS1, GATA2, GBP1, GBP2, GCK, GCM1, GCNT1, GDF3, GGH, GH2, GHR, GINS2, GLA, GLT1D1, GLT8D1, GNAO1, GNAS, GNAZ, GNG7, GPC5, GPHN, GPNMB, GPR101, GPR143, GPR18, GPR84, GPX3, GUCY1B1, H1-2, H1-4, H2AC6, H2AX, H2BC11, H2BC14, H3-3B, H3C10, HAUS6, HBEGF, HBP1, HCRTR2, HDAC1, HDAC2, HDAC3, HDAC4, HDC, HERPUD1, HEY1, HHIP, HIBCH, HIVEP1, HK2, HLA-B, HLA-F, HLA-G, HLCS, HMGA1, HMGA2, HMGB2, HMGN4, HNRNPDL, HNRNPUL1, HOXA5, HOXB13, HOXB2, HOXD1, HRG, HSD17B1, HSPA12B, HSPA13, HSPA1A, HSPA4, HSPA8, HTT, HYI, ID1, IDH3B, IER3, IFI30, IFI44, IFITM1, IFNGR1, IFNGR2, IFT43, IGF1, IGFBP1, IGFBP3, IGFBP6, IK, IL15RA, IL17F, IL17RB, IL18R1, IL1R1, IL6R, IMPA2, INCENP, ING2, INPP1, IRF3, ISCA1, ITFG2, ITGB6, ITM2A, ITM2B, IWS1, JCAD, JUN, KANSL1L, KAT2B, KAT5, KCNA4, KCNJ15, KCNJ8, KCNN4, KDELR3, KDM5B, KDSR, KHDRBS3, KHSRP, KIAA2013, KIF16B, KIF20A, KIF5B, KLF6, KLHL2, KLHL20, KLK9, KRT15, KRT19, KRT5, KRTDAP, KYNU, LAMP1, LBP, LCP1, LDLRAD3, LGALS8, LGMN, LGR5, LIG1, LIN9, LITAF, LPAR1, LRP6, LRRC17, LSM4, LTBP1, LY96, LYAR, LYPD2, MAD2L1, MAGI1, MAN1C1, MAP1B, MAP4, MAPK13, MARCHF3, MARCKSL1, MAT2A, MAU2, MCAM, MCHR1, MCL1, MCM3, MCOLN3, MDP1, MECOM, MED28, MED30, MED4, MEF2C, MELTF, MEP1B, MGST2, MKI67, MLLT11, MMP16, MOB1A, MOCS1, MRPL12, MRPS12, MS4A7, MST1, MT1X, MTHFD2, MTUS1, MVB12B, MVD, MX2, MYB, MYBL2, MYF6, MYL6, MYO15B, MYOG, NAB2, NACA, NADSYN1, NAP1L1, NBPF10, NCAM1, NCAPD2, NCBP2, NCK1, NCOA4, NCS1, NDFIP2, NDUFB3, NDUFS4, NDUFS6, NEGR1, NEK4, NELL2, NES, NEU2, NEUROG1, NFE2L3, NFKBIE, NHERF4, NHSL1, NIBAN1, NIP7, NKG7, NME1, NMUR2, NOLC1, NOSIP, NOTCH1, NOXO1, NPL, NRCAM, NRG1, NRIP1, NRSN1, NSD1, NSL1, NTRK1, NUFIP1, NUP93, NXN, ODC1, OGFOD2, OGFR, OGFRL1, OMD, OPRK1, OPTN, OR10G3, OR1N2, OR2F2, OR4C11, OR5H2, ORC6, OSR1, OSR2, P3H2, P3H4, PABIR1, PADI3, PAFAH1B1, PANK1, PAPSS2, PARD3, PCBD1, PCF11, PCGF3, PCMTD2, PCYT1A, PDC, PDCD4, PDE5A, PDGFA, PDIA4, PDIA5, PDLIM5, PDP1, PDXK, PELI1, PENK, PES1, PF4, PFDN2, PFKFB3, PFKL, PFKM, PFKP, PGAM1, PGBDF, PHLDA1, PHLDA3, PIK3CA, PITX2, PLA2G4A, PLA2G6, PLCL2, PLEK2, PLEKHH1, PLG, PLIN2, PLIN3, PLK1, PLLP, PLTP, PLXND1, PMP22, PNLIPRP3, POLH, POLI, POLR1C, POLR3G, POPDC3, PPA1, PPARD, PPP1R12A, PPP1R13L, PPP2R3C, PPP6R3, PRDX3, PRIM1, PRKAG1, PRKAR1A, PRKCE, PRKCH, PRKG2, PROCA1, PRP4K, PRPF40A, PRPS1, PRRC1, PRRC2C, PRSS2, PRSS22, PRSS50, PSMB1, PSMB7, PSMB8, PSMC5, PSMD1, PSMD10, PSMD12, PSMD8, PSME4, PSPC1, PSTPIP1, PTBP3, PTEN, PTGS1, PTK2, PTPN14, PTPN21, PTPRJ, PTPRK, RAB18, RAB26, RAB31, RAB5B, RAC2, RANBP2, RANGAP1, RASA1, RASAL2, RASEF, RC3H2, RCAN1, RCN3, RDX, REC8, REEP1, RELCH, REM2, RETREG3, REXO2, RFC2, RGCC, RGS14, RGS2, RIF1, RIMKLA, RNF103, RNF123, RNF135, RNF19A, ROPN1L, RORA, RPL34, RPL7L1, RPN2, RPRML, RPS21, RPS24, RRS1, RTEL1, RTL5, RUNX1, RUVBL2, S100A4, S100B, SALL1, SAT1, SAXO5, SBSPON, SC5D, SCN9A, SDR39U1, SEC23B, SELENOK, SEMA3B, SEMA6A, SERPINB2, SERPINB6, SET, SF3A2, SF3B4, SFPQ, SFXN1, SH2B2, SH3BP5, SHANK3, SHC1, SIGLEC12, SIM2, SKIC2, SLA2, SLC10A3, SLC1A4, SLC23A2, SLC2A3, SLC36A4, SLC41A2, SLC4A4, SLC5A1, SLC6A15, SLCO2A1, SMAD2, SMARCAL1, SMC1A, SMC4, SMPDL3A, SMPDL3B, SNAP29, SNAPC3, SNCA, SNRNP40, SNRPA1, SNRPB2, SNU13, SNX10, SNX20, SOD1, SORBS2, SORD, SOWAHC, SOX2, SP100, SPAG5, SPDL1, SPG21, SRC, SREBF2, SRSF3, SRSF6, SS18, ST14, STARD10, STK11, STRN4, SUGT1, SULT2A1, SURF1, SYBU, TADA2B, TAF13, TAF4, TAF9, TAPT1, TARS1, TARS2, TBC1D2, TBC1D24, TBL1X, TBL2, TECPR1, TECTA, TEF, TEK, TERF1, TFCP2L1, TFF3, TFPI, TGM2, TIMM22, TIMM9, TKTL2, TLE6, TLX2, TMCO6, TMEM219, TMEM229B, TNF, TNFAIP6, TNFAIP8, TNFRSF19, TNFRSF21, TNFSF12-TNFSF13, TNFSF9, TNNC1, TNNT1, TNRC6C, TNS2, TNS4, TOM1L2, TOX, TP53I3, TP63, TPM3, TRA2A, TRIB2, TRIM10, TRIM54, TRIP10, TSPAN7, TSPYL4, TST, TTC28, TTLL12, TUBG1, TUG1, TXNDC5, TYMP, U2AF2, UBA2, UBE2D1, UBE2G2, UBE3A, UBR2, UCK2, UGCG, UNC13D, UQCC2, UQCC4, USP18, USP25, VAC14, VCL, VDAC1, VHL, VIM, VPS54, VWCE, WASF2, WDHD1, WDR59, WNT10B, WNT2, WNT7B, WWC1, WWTR1, XDH, YIPF3, YIPF4, ZCCHC10, ZMYND19, ZNF155, ZNF185, ZNF200, ZNF24, ZNF266, ZNF274, ZNF318, ZNF546, ZNF703, ZNF84, ZSWIM8

Column: 1476-4598-12-70-S6.xlsx-c2_all_v3_1_symbols_7ARACNE_FAe-Unnamed_124
Genes (838): ABCA1, ABCA5, ABCB6, ABCC5, ABCD3, ACAT2, ACBD3, ACKR1, ACOT11, ACOT13, ACOX1, ACRV1, ACSL1, ACSL4, ACSL6, ACTA2, ACTR10, ACTR1A, ADA2, ADAR, ADGRE2, ADIRF, ADORA2B, ADSS2, AFG3L2, AGR3, AGTPBP1, AKR1C1, ALDH5A1, ALG8, ALKAL2, ALOX15B, ALOX5, ALPK3, ALPP, ALS2CL, ANP32E, AOPEP, AP3M1, APEX2, APOO, APP, ARHGAP19, ARHGAP35, ARHGDIA, ARHGDIB, ARHGEF2, ARL6IP1, ARMC8, ASMTL, ASPA, ATP10A, ATP1A2, ATP2C2, ATP6V0A1, ATP6V0E1, ATP8B4, ATRX, AUP1, AVPI1, AVPR1A, AZGP1, B3GALT4, B3GNT2, BASP1, BATF, BAX, BCAP31, BCL2L1, BCL6, BCL9, BCS1L, BDNF, BHLHE40, BID, BNIP3L, BOC, BRAF, BTG3, C1QB, C1orf52, C1orf74, C2orf72, C3orf70, C5orf34, CACNA1B, CALD1, CALM3, CAMK2D, CAMK4, CASK, CAVIN1, CCBE1, CCDC120, CCDC178, CCDC28A, CCL2, CCL27, CCNA1, CCNA2, CCNB1, CCNB2, CCND3, CD163, CD1C, CD24, CD28, CD68, CD81, CDC25C, CDC42EP3, CDC6, CDH13, CDK6, CDKN1C, CDKN2A, CEACAM6, CEBPZ, CEL, CENPE, CENPF, CENPW, CEP170, CEP95, CFAP36, CFAP91, CGAS, CHGB, CHKA, CHMP4C, CHN1, CHRNA7, CHRNB4, CHUK, CLK1, CLU, CMKLR2, CMTM2, CNIH4, CNKSR1, COA7, COL12A1, COL1A1, COL1A2, COL21A1, COL3A1, COL4A2, COL8A2, CORO1C, COX19, CP, CPA3, CPE, CPLX1, CPXM2, CREB3L2, CREM, CRIM1, CRISPLD1, CSF3, CSNK1A1, CSNK1D, CSRNP2, CSTB, CTAGE1, CTBP2, CTH, CTNS, CTPS1, CTSD, CTSL, CX3CR1, CXCL1, CYB561, CYB5R2, CYB5R3, CYBRD1, CYP17A1, CYP2D6, DAAM1, DCK, DDR2, DDX11, DDX18, DDX52, DEFA4, DENND1B, DENND3, DEPDC1, DERL1, DFFA, DGKA, DIPK2A, DKK2, DLG3, DNAJC12, DNMBP, DNMT3A, DOCK1, DOLPP1, DPF2, DPP4, DSG2, DTL, DTYMK, DUSP1, DUSP23, DUSP26, DUSP4, DUSP5, DYNC1I2, DYRK1A, EBAG9, EBLN2, ECH1, EDEM3, EFHD2, EID1, EIF1AX, EIF2AK2, EIF2AK3, ELAC2, ELF5, ELK1, ELMOD1, ELOVL4, ELOVL6, EML1, EPCAM, EPHA2, EPN3, ERBB2, ERCC1, ERCC3, ERCC8, ESCO2, ESD, ESPL1, ETS2, EXT1, FAM3A, FAM89A, FBN2, FBXL5, FBXO44, FBXO45, FBXW10, FGF11, FGF13, FGF17, FKBP5, FOXC1, FOXO1, FPGS, FRMD6, FUT3, FUT9, GAB3, GABBR2, GABPB1, GABRA5, GABRE, GABRG3, GADD45G, GAS2, GATA3, GATAD2A, GBA2, GCAT, GCKR, GDA, GET1, GFRA2, GHR, GLCCI1, GLCE, GM2A, GMFB, GMNN, GNB1, GNG10, GOLGA4, GOLGB1, GPAA1, GPATCH4, GPD1L, GPM6B, GPR18, GPR32, GPR87, GPRC5C, GPSM1, GPT2, GRIA1, GSTM4, GTF2A1, GUCA1C, GUCY1A1, H1-3, H2BC15, H3-3B, H3C2, H4C5, HACD2, HACD3, HAMP, HAPLN1, HAT1, HAX1, HBB, HBEGF, HCK, HEBP1, HEG1, HEPACAM2, HERC5, HERPUD1, HID1, HIGD1A, HLA-DOB, HLA-DPA1, HMGN1, HNRNPA1, HOMER2, HPS4, HSD17B12, HSD17B8, HSP90AA1, HSP90AB1, HTATIP2, HTRA2, HTT, HYDIN, IARS1, ICAM1, ID1, ID3, IER3, IER5, IFI16, IFI30, IFITM3, IFNGR2, IFT54, IKBKE, IKZF1, IL10RB, IL18, IL18R1, IL20, IL2RG, IL6, IL6ST, INAVA, INF2, INIP, INSL3, INSR, IQCC, IRAK3, IRF4, ISCA1, ITGA1, ITGA6, ITGA7, ITGAL, ITGAV, ITGB3, ITGB5, ITPKB, JAG1, JPT1, JUNB, KANK2, KANSL1L, KARS1, KAT6A, KBTBD2, KCNA5, KCNE3, KCNK2, KCNK5, KCNMA1, KDR, KIF20B, KIF2C, KIFBP, KLF5, KLHL21, KLHL24, KRT81, LAMP3, LAMP5, LCLAT1, LDLR, LHX2, LHX4, LIFR, LILRA4, LILRB5, LIN7C, LOXL3, LOXL4, LPCAT4, LPIN1, LPXN, LRRC59, LSP1, LTB4R, LXN, LY6E, LY86, MAB21L2, MAD2L2, MALT1, MAML1, MAN1A1, MAN2A2, MANBA, MAP2K3, MAP6, MAPT, MARCHF5, MARK3, MAT2B, MAX, MBD3, MBTPS1, MCAM, MCF2L, MCM4, MCM7, MCMBP, MED6, MED7, MEFV, MEIS3, METTL13, MGAT5, MIOS, MLNR, MLPH, MME, MMP10, MMP12, MMP9, MMUT, MNS1, MPEG1, MPZL3, MRPS33, MSH2, MT1G, MT1H, MTHFD2, MTMR1, MXD1, MYBPC1, MYEOV, MYH7B, MYORG, MZF1, NAA15, NAA35, NAB1, NAPRT, NCF4, NCS1, NDUFA13, NDUFAF8, NDUFB1, NDUFB2, NDUFB7, NDUFB8, NDUFB9, NDUFS2, NECTIN3, NEDD4, NEDD4L, NEK6, NFKBIE, NFKBIZ, NFYB, NGEF, NLRP2, NME3, NOCT, NOLC1, NOP16, NOP56, NOS2, NPTXR, NQO1, NR4A1, NRTN, NSFL1C, NSL1, NTRK1, NUDT9, NUP50, NUP58, NUP85, NUPR1, OAS2, OCIAD2, ODC1, OGN, OR10G2, OR1N1, OTP, OXA1L, P2RY14, P3H4, PAAF1, PACRG, PACSIN2, PAK1, PAM, PANX1, PARL, PAX6, PAXIP1, PCBP4, PCDH7, PCDHB15, PCK1, PCYOX1, PDHA1, PDIA6, PDZK1IP1, PEA15, PECR, PEDS1, PELP1, PER3, PFKFB4, PFKM, PGK1, PHF21A, PHLPP1, PHOX2A, PI16, PIAS1, PIK3R1, PIK3R3, PIM2, PKLR, PKM, PLA2G2F, PLAGL1, PLD2, PLK1, PLSCR4, PMCH, PMEPA1, PMPCB, POC1B, POLE3, POLG, POLR1G, POLR2C, POMZP3, PPA1, PPAN, PPBP, PPM1F, PPP1R16B, PPP1R2, PPP1R3B, PPP2CA, PPP2R5E, PPP3CA, PPP3CB, PPTC7, PRIM2, PRKAR1B, PRKAR2B, PRKCG, PRKD1, PRXL2A, PSMB2, PSMB4, PSMB7, PSMB8, PSMB9, PSMD11, PSMD13, PSMD9, PSMF1, PSMG3, PTBP2, PTDSS1, PTGDS, PTGES2, PTGIR, PTPDC1, PTPN11, PTPN22, PTPRM, PTTG1, PYY, RAB11FIP4, RAB19, RAB1A, RAB26, RAB3IL1, RAB4A, RACGAP1, RAD54L, RAN, RANBP1, RAP1GAP2, RARS2, RBM12B, RBM15, RBP4, RCAN1, RCSD1, RDH5, RECK, REL, RELN, RERE, REST, RFK, RFX2, RGS2, RHAG, RHOJ, RIPK4, RIPPLY1, RNASEH2C, RNF114, RNF187, RNF19B, ROBO1, RPA1, RPE, RPL14, RPL22, RPL27, RPS23, RPS24, RPS25, RPS26, RPS28, RPS6KA1, RRP1, RRP7A, RSL1D1, RTKN, RTL8C, RXYLT1, S100A11, S1PR5, SAFB2, SAMD4A, SAR1B, SBNO1, SBSPON, SCARF2, SCCPDH, SEH1L, SEMA3B, SEMA3C, SEPTIN5, SERP2, SERPINA1, SERPINB1, SERPINB6, SERPINB9, SESN3, SH2D4B, SH3TC2, SHANK1, SHC3, SHLD2, SHMT1, SHTN1, SIAH2, SIN3A, SIRPA, SIVA1, SLC16A13, SLC16A4, SLC16A7, SLC24A4, SLC25A29, SLC25A51, SLC27A4, SLC35B2, SLC35B4, SLC35H1, SLC39A10, SLC7A7, SLFN5, SMAD3, SMARCB1, SMC2, SMDT1, SNAPC2, SNAPC5, SNRPD1, SNRPF, SOCS3, SORCS1, SOX10, SOX4, SPANXC, SQLE, SRC, SRGAP1, SRGN, SRPRA, SRPX, SRSF11, SRSF3, SRSF6, SRSF9, SSR2, STAC2, STAT1, STEAP4, STK17A, STK4, SUPT7L, SUV39H2, SUZ12, SYCE3, SYNE1, SYNJ2, TAAR6, TAF10, TAF4B, TAPBP, TARDBP, TARS1, TARS2, TBX15, TBXAS1, TCAF1, TCEAL1, TCERG1, TCOF1, TEX2, TEX30, TFR2, THSD7A, TIMM17A, TIMM8B, TIPE2, TLE5, TLK2, TMC5, TMCC1, TMEM116, TMEM158, TMEM267, TMSB15A, TMTC1, TMX4, TNF, TNFAIP2, TNFRSF11B, TNFRSF12A, TNIK, TNNI2, TNPO3, TNXB, TOB1, TOMM22, TOP1, TP53, TP63, TPBG, TPM4, TPSAB1, TRAPPC6A, TRIM13, TSLIG3A, TSPAN15, TTK, TUBG1, TUSC3, UAP1, UBE2D3, UBE2O, UBE2S, UBE4B, UBR4, UGT2A3, UHRF1, UPP1, USP18, USP46, USP51, UTP14A, UTP3, UTRN, VAMP3, VAMP8, VCAN, VDR, VEGFA, VEGFC, VEGFD, VIM, VIPR2, VRK2, WASHC2C, WDFY2, WDR46, WNT3, XAF1, XRCC2, YIPF5, YWHAB, YY1, ZBED2, ZC3H12A, ZC3H13, ZFAND6, ZFC3H1, ZFP36L1, ZFP69, ZHX1, ZIC2, ZIC5, ZMIZ1, ZMYND8, ZNF189, ZNF24, ZNF264, ZNF432, ZNF593, ZNF639, ZNF846, ZNF85
